Paper: PMC10599805 (part 5 of 18)
Gene lists read by software from the paper's tables and supplementary files (Rummagene). Names were converted to human gene symbols, whatever the organism studied; row order is not kept.

Column: res-133-791-s002.xlsx-Type_I_Myonuclei_Markers-Integrated
Genes (1229): MMP2, CDR2, RPS6KA2, RTN3, TRIO, HIBCH, RIF1, SSH2, NRAP, SLC25A34, PLCB1, CCDC141, TMED4, TNNT2, AUH, BCL6, CRK, RIC1, CYTH1, BDNF, COX7A1, PPP2R1B, WWOX, CAP2, ASB18, MYOT, TXNDC11, CRYAB, WBP4, HNRNPU, DLG2, KIAA1217, UBQLN1, VEZT, ETS2, MAP3K20, PPP1R2, GULP1, JPH1, PRKD3, ANKRD9, SNTA1, NEDD4L, TCP11L2, RPS6KA3, TNNC1, SMPDL3A, MALRD1, TMEM245, NUBPL, DOK5, IKBKB, ERBIN, NIN, STEAP1B, FKBP5, CADM2, LAPTM4B, VCL, MT-ND1, NT5C3A, CIMIP2B, ADPRHL1, ACADVL, HNRNPM, ST3GAL6, RAPH1, BCKDHB, ASB14, ABRAXAS1, SNAI3, SORCS1, ATP2B2, HYAL4, TMEM178B, UNC13C, DNAAF9, BTG2, PLIN5, SPRED2, TSPAN7, NAALADL2, GNPTAB, PID1, CAMK2D, SLC7A6, KCNN3, MB, FAM110B, COBL, PARM1, LPL, SMOC1, SMG1, SPDYE2, YBX3, CMYA5, PPP6C, CATSPERE, YAP1, PKD2, PACS1, ZNF556, EVI2B, OPTN, UBA2, CCDC91, WDPCP, RRAS2, ZNF680, SLC35F1, MKNK2, PPP3CB, HK2, RBMS3, MLF1, PDE3A, ARHGEF6, ATP8B1, COLQ, ARIH1, GARNL3, ALPK3, ACSF2, BEST3, KCNQ5, ACTG1, DTWD2, CUEDC1, NCOA1, SLC11A2, RNF146, GLUL, FHL1, CNST, FANCC, CNKSR2, SCN1A, BCO2, AGPAT3, SLC25A4, HYCC2, SFMBT2, HSPB1, ARPP21, POLB, NRP1, RORA, TYW1, ABCC4, RBBP7, BTBD7, SYNE2, RASA4B, ASAH1, GABRB2, CASQ2, CDC14B, TTLL11, TLN2, OTUD1, IL12RB2, ASB15, ENPEP, MYOM1, PGM5, MITF, AMY2B, TPRG1, OPHN1, LGR5, ACTN2, ARHGAP44, STK33, ZNF638, TEAD4, NYAP2, TNNT3, ROCK1, TRPM7, PPP3CC, RASGRP3, PADI2, ANK2, ACYP2, CLSTN2, COL4A3, HSPB8, PKDCC, DPF3, BZW2, MYLK3, SLC20A2, NCK1, MYL2, PDE7A, CKM, FN3K, YPEL2, CCDC192, AHCYL1, ABCA10, PFN2, CAPN7, RCL1, CAB39, PFKM, MROH7, ZNF385B, SORBS1, SAMD4A, ARHGEF12, MORF4L2, ATP2A2, ACSS2, KALRN, TBC1D1, SRSF10, XKR6, INTS6, HMGCS2, FLRT2, MAGI1, CCDC60, EIF4G3, ATXN7L1, ANO6, ARID5B, FRY, ACAT1, LMNA, TMEM70, NAA50, FBXO34, TPD52L1, NEB, VDAC1, IGFN1, ANKRD44, LAMA2, APBB2, KLF12, SLC38A1, HYCC1, FBXO3, SLC22A5, USP13, MIA2, HIVEP3, SH3RF2, CDH20, SEMA6D, MYH6, ENAH, CEP112, UBE3C, ITPR2, DENND2C, PER1, ZDHHC14, HDAC4, RYR3, CRTC3, MYLK2, FILIP1, ZMYND8, CUTC, BMPR1A, FUBP1, TRA2A, KCNK2, PPARA, SLN, FHIT, PRKAA2, ZNF423, PDLIM5, MAP2K6, SDC2, PCM1, ACSS1, GAREM1, NCAM1, ARHGAP26, UBE2R2, PGM1, PPM1H, USP54, BTBD9, TP63, LPIN1, ARHGAP6, RASSF8, ADAMTS9, FAM13C, FYCO1, ATP1B4, NUDT4, USO1, HIPK3, HADHA, MSRA, GNAQ, GHR, LRMDA, RBFOX1, ABCC1, KIF21A, GGT7, SOX6, ANKRD2, FBXO40, LYPLAL1, MAOB, SMAD3, BCL2, PTPRM, TMEM67, HOMER2, GLRX, DIAPH1, AGO4, LPCAT2, PRKCE, ATP2A1, AASS, LMCD1, ENDOD1, TRIM63, HADH, PRUNE2, PRKRA, ARHGAP42, LIN52, INPP5B, SLC4A7, ATL2, LRRFIP1, SIRT5, MYH7, RANBP2, ABRA, JAK2, ATP2B4, MYBPC1, SLC22A23, TBC1D8, G0S2, MAN2A1, PKIA, WIPF3, PTP4A3, CA3, CSDE1, SNX6, MT-ND5, TXNIP, HSPBAP1, ITGB6, HERC2, CACNA2D3, ANKS1B, NCOR2, SPIRE1, FOXP1, L3MBTL4, PROX1, NPSR1, TTN, SLC49A4, SLC22A3, SLC44A1, LAMC1, AFDN, MYLK4, AMOTL1, MTDH, ITFG1, PPP2R2D, NXN, RALYL, LDLRAD4, CASTOR2, PHKG1, KCNB1, NMUR2, ABCA9, JAK1, HADHB, TXLNB, ATF1, MEI4, CLASP2, MICU1, MAP4K3, RNF213, CLIP4, MAP3K14, ASB2, PRDX6, EXOC6, TNNI2, PKD1L1, MUSK, TNNI1, GSE1, SASH1, ABCC9, SPTBN1, HOGA1, MACROD2, SEMA3C, SCN9A, SOS2, ZCCHC2, DUSP1, ATP13A4, NCKAP5, MED12L, MYH10, NCALD, VAPA, CPEB4, IL1RAP, LRRC72, PPP1R3C, THRB, TJP2, CEBPD, G3BP2, TNNC2, GALNT17, PLPP1, ZNF462, PHC2, HS3ST5, N4BP2L2, FYB2, GRAMD2B, PRKAG3, SYTL3, PHTF2, F5, RPL31, TOP1, STX12, SORT1, SQSTM1, CFAP61, KDM5D, RPL13, KBTBD12, PSME4, COX6A2, RTN4, ENOX1, ACACB, ACO2, SPSB1, TLE4, SH3BP5, CTDSPL, MAML3, AZIN1, SLCO5A1, SOBP, DENND5B, GAB2, HSF2, GFM1, NEDD4, SPOCK1, MLIP, VIPR2, HERC1, RLF, ITIH6, RABEP1, ZNF213, SACS, FNIP2, B3GALNT2, RBFOX2, SLC25A33, OSBPL1A, STON2, PDE11A, PHKA1, TFPI, IRF2, MTSS1, RTN4RL1, PPP1R9A, RCAN2, DAG1, HPN, KPNA1, PER3, ENPP5, SVIP, CRY1, PARD3, SEPTIN9, MT-ND4, USP9Y, SLC25A12, ZEB2, KMT2E, GPD2, SLC43A2, DUSP16, PIK3R1, TSPAN8, NEK7, FSD2, DDX5, NRG2, SEC24A, NPAS3, DEPTOR, CCDC144A, LCOR, TFRC, LBP, CTBP2, MYO6, DNAJB4, BMERB1, SDC4, PEBP4, HSPA9, NBEA, STT3B, PANK1, DIAPH2, VSIG10, QKI, HDAC5, RNF157, MYL11, IFRD1, MEF2C, FAM13A, KCP, ZBTB20, PRH1, ZNF407, DMPK, TMEM131, TRIM7, ST3GAL1, XIRP1, ACSL3, CELF2, JARID2, GTF2IRD2, PLCL2, CCDC39, NXPE3, FMNL2, ROBO1, DHRSX, PTPRG, SMURF1, SLC38A2, UBE2D1, CLIC5, MAP4, CHRNG, GPATCH8, BLCAP, RGS3, PPP2CB, PTEN, EPS15L1, YWHAZ, UBAP2, VGLL2, COL21A1, TCF4, WBP1L, CPVL, SYNE1, SLC25A21, EGR1, AOPEP, LRP1B, RPL41, ROCK2, IL1RAPL1, MBNL2, ADIPOR2, PPP2CA, RNLS, TNIK, LRRC38, ESYT2, DLGAP4, SLC8A3, FNIP1, MYO19, MYL6B, ANKRD28, XPO4, NNT, IP6K3, PDLIM3, CASQ1, ICA1L, PPM1K, DOCK4, OXNAD1, TMEM38A, USP53, SLC1A3, SLC25A36, H3-3B, CMC2, RFX3, PTPRD, RFX7, ZNF704, LTBP1, PPM1L, OXCT1, TMTC1, PMP22, PCMTD1, DIP2A, RNF144B, TMEM65, RECK, PTP4A1, GREB1, CRIM1, LDAF1, NDUFAF6, MAST4, SMAD9, AHCYL2, PGCKA1, LRRC37A3, USP28, TMEM233, PRELID2, AMPD1, ATP2C1, MYPN, ETF1, IRS2, TSC22D2, CNBP, CYSTM1, RNF115, CALM1, PPP1R12B, ADAM22, NHLRC2, CDK14, OTOGL, PRKAG2, CLCN5, EGF, LMOD2, ANKRD6, ADSS1, DCAF6, ADAMTS19, FRAS1, AURKA, TOGARAM2, PXDNL, MT-ATP6, PTPN14, ENTREP1, FOS, CCNI, ABCB4, PLEKHF1, SLC25A18, TECRL, UTY, ECPAS, OSBPL3, C12orf75, PPP1R14C, LRRC7, GBF1, MT-CO2, SMPX, TMEM131L, ZER1, UNC5D, LNPK, ZNF493, MYOM3, TTC14, GTF2IRD1, HCN1, NT5C2, PPTC7, PFKFB2, RTTN, MN1, TSC22D1, PRSS23, USP25, EPB41L5, NUP98, GAS2, TMEM108, CERS6, MYO9A, NEK10, MYH11, CAMSAP2, KANSL1, ANKRD22, AKT3, MLYCD, RHOBTB1, COL28A1, RPLP1, PDK4, PALMD, LRP4, CPQ, ZBTB16, PRKCQ, MT-ND2, IFNAR2, CREB5, HSDL2, NR2C1, ENOSF1, PITPNM2, ACTN3, ANXA2, HLCS, CPED1, MYH7B, AHI1, CALM2, GPD1L, ATCAY, MAGI2, GALNT15, ATP8A1, SPATS2L, SLC19A2, TRDN, BACH2, OSBPL11, GCNT1, UST, NDUFC1, RRAD, CHP1, PAIP2B, ACSS3, MBP, RB1CC1, COL4A4, SLMAP, RAB21, PDE7B, CHRNB1, RICTOR, P4HA1, DNAH3, NDUFA10, DENND2B, CDK8, DRC8, KLHL41, SKIL, TGFB2, FAM151A, ZNF544, SLC22A4, KIAA1671, MYOZ3, DGKB, VEGFA, PPP1R27, NREP, MYL12A, SLC12A2, GOLGA8B, ACVR1, FTCDNL1, DDAH1, KDM6A, TPP2, SLC16A10, BAG3, TRIM55, PHYHIPL, MT-CO3, ZNF106, TESK2, RSPO3, ART1, TENM3, SESN1, JDP2, NIBAN1, WWC2, MAU2, PDE4D, TBX15, MT-CO1, DCAF8, RALGAPA1, TAPT1, AGL, KLF9, SLC38A4, LARP4, ACSL1, CCN1, PPP4R2, APOBEC2, AGBL1, FGD4, CHST9, UBC, DOCK3, MSR1, LGI1, CCDC63, SLC7A2, AP1S2, CACNA2D1, RBM20, CEP128, GOLPH3, MED13, ANGPT1, MGST3, EXOC4, SANBR, DGKD, AUTS2, UBE2QL1, FOCAD, NRDC, ALPK2, GRB14, DNAJA4, AHNAK, HSPB7, ZFX, QTMAN, COL24A1, NFIA, FBXO32, NPHP1, ARHGAP29, PPP3CA, ETFDH, NR4A3, SMYD1, AKIRIN2, NKAIN3, AIG1, SLTM, EEF2K, LMOD1, CROT, SLC7A8, CLCF1, FABP3, PICALM, NSF, LRRFIP2, POLA1, ANOS1, HFM1, ZNF608, RAB10, TMEM164, MAPT, TNKS2, TTC7B, MDFIC, PSTPIP2, IQGAP1, KTN1, CYP4X1, FILIP1L, JUP, SLIT3, MSS51, UGGT2, P2RY14, CKMT2, ITIH4, RASAL2, LRIT1, AKAP9, PDE4B, OSBPL6, ARHGAP24, FOXO1, PERM1, NKAIN2, GREB1L, UBR4, NDFIP2, DYNC1I1, KLF13, TPT1, SIK2, UGP2, SF3A3, GRIA4, PCDH9, FRK, MMP21, MAP1LC3B, ANO5, ACOT11, PRICKLE1, TPM3, CERS4, KCTD8, HECTD1, WSB1, FHOD3, ARFGEF2, EPS15, HIF1A, CD36, GBE1, TERF2IP, RNF150, PRKG1, IGF2R, PLXNA2, ACTN4, BICC1, PDCD4, PFKFB3, MSRB3, DST, FCHO2, PRKCA, ABLIM1, TTC39B, LRRC8D, RYR1, TCF7L1, ATP2B1, MAPRE2, SESN3, MYH2, B3GNT5, SH3D19, GPD1, ELF1, ATAD2, MGLL, LARGE1, EGLN1, FGF13, CORO6, SLC16A7, LRRC2, FCHSD2, PPM1D, ICE2, DISC1, NEO1, BBOX1, MCEE, KLHL31, HECTD2, TLE1, CCR3, SEC16B, MPPED2, SLC24A3, INPP4B, TBC1D23, TGFBR3, XIRP2, MYF6, ANKRD1, ASB5, NIPSNAP2, CDKAL1, ZNF385D, IGF1R, DIO2, THSD4, BICD1, LMBR1, KY, MYOZ2, HS6ST3, SLC7A6OS, PPARGC1A, USP24, ABLIM2, EIF2AK3, ATP11B, USP15, WWP1, MYL1, TOB2, AP4S1, VPS54, ANKRD11, TFB2M, NR4A1, MDM2, LIMCH1, UNC13B, ARID4A, PDLIM1, SPG21, EOGT, FOXN3, RNF122, MT-ND3, GRIP1, SYNPO2L, SPEN, OSBPL5, AFF1, TMT1A, SLC2A4, ESRRG, PIK3R3, SGCG, CCDC171, FOXO3, LIX1L, IGFBP5, ACADM, RBM24, GADL1, CPT1B, KCND3, GLIS3, SLC22A31, HIBADH, ATOSA, DOCK10, TNFRSF19, PSMD1, PPP1R1C, AQP7, PCSK5, NPNT, POLR2A, TTLL7, HK1, SLC35F5, TFDP2, PDGFC, SLC40A1, PPP2R5A, HES1, PFKFB1, CSPP1, ARL17B, PALLD, PLN, GPI, MLXIPL, LIFR, NRIP1, PLCL1, CPEB3, PTPRK, MAST2, PLCD4, BNC2, PAK1, E2F3, SNTB1, ZBTB46, WNT9A, CSRP3, ITGAV, FLNC, CADM1, GNAS, NFAT5, RALY, PRKCH, TRPM3, FGGY, NINJ2, OBSCN, MCU, FBXL17, ST6GAL1, BDH1, AAK1, ESR1, TSNAX, ANTXR2, ATG10, KLHL24, TNPO1, NUDT3, CCAR1, PTGES3, RABGAP1, PCNT, ATP1B1, EYA4, IL3RA, MT1X, NFIC, LRRC71, HOOK2, GAPDH, OARD1, UACA, FNDC3B, FEZ2, TMEM132B, INSL6, MCC, CLTC, CPSF4, ANK3, RNF19A, CACNB2, MYOM2, ENO3, LRRC39, RASSF3, LDB3, EPB41L4B, SPAG16, PPP2R3A, PPDPFL, RAMP1, PYGM, NEXN, PRR16, NCOA3, B4GALNT3, EPHB1, PLXDC2, GRB10, DOCK9, KCNN2, GALNT2, VPS13C, MEGF10, MT-CYB, RERG, PPM1B, NDUFS1, EXOG, SPPL2A, FHL2, TMEM38B, DTNA, ECI2, MBNL1, MCF2L2, PIK3CB, CDH13, ERBB4, GCNT2, CACNG6, CTNNA1, SLC36A2, RHOBTB3, ABHD3, RPL37A, ARX, ABTB2, RELL1, PTPRQ, ZNF91, EYA1, SAR1B, ARHGAP28, CAMTA1, VPS8, EMC10, PLAAT1, SETBP1, NOS1, SPIDR, IKZF2, ACTA1, CAPN3, PGP, GIPC2, CAND2, RUNX1, PPM1A, OSBPL10, TNS1, CSNK1A1, MANBA, ARHGAP18, CMSS1, HOMER1, PATJ, IRS1, ARSB, ART3, IFT25, PARVB, TMLHE, GRIP2, TBC1D4, COX15, CDIN1, CYTH3, RNF34, NRG4, GAB1, TBC1D22B, TPM1, TRPV3, FBXW7, ELL2, HDAC9

Column: res-133-791-s002.xlsx-Type_I_Myonuclei_Markers-Unnamed_7
Genes (1214): SLC44A1, ARIH1, SLC16A10, ZNF556, ENOX1, NREP, ADPRHL1, NEK7, CUTC, TFPI, COL28A1, RPL31, ESR1, MYOM1, E2F3, RUNX1, TECRL, PIK3CB, GTF2IRD2, GCNT1, CLIC5, NFIC, RHOBTB1, USP13, LDLRAD4, RNLS, ANOS1, ITIH6, UGP2, SKIL, OTOGL, NT5C3A, PPM1D, AKAP9, GBF1, USP9Y, PICALM, XKR6, TRIM7, DDX5, LRMDA, SLC22A4, PFKM, ST6GAL1, FRAS1, RPS6KA2, PDE4B, HERC2, NUP98, ABCA10, MYO19, ABRAXAS1, EGLN1, B3GNT5, LRRFIP2, CNST, TENM3, PGM5, PRKAA2, NCKAP5, LARP4, MYL1, BDH1, SPEN, LIMCH1, NINJ2, PCSK5, THSD4, TRIM63, PCMTD1, TSPAN8, LYPLAL1, PIK3R3, VCL, PLXNA2, HNRNPU, INPP5B, BICD1, NRDC, HSPB7, IGFN1, LMBR1, SLC22A23, GBE1, AHCYL2, NKAIN3, PDE4D, CRIM1, FBXL17, SMURF1, RSPO3, AGPAT3, UBA2, USP15, PERM1, RIC1, CYP4X1, ADAMTS19, MLF1, ACAT1, SESN3, ANK2, MAGI2, ZNF385B, RASSF3, LNPK, FCHO2, EPHB1, KLF13, LRRC2, MSR1, DLG2, ENAH, WBP4, RANBP2, PPP3CC, DOCK4, COL24A1, DISC1, SLC19A2, PPP1R3C, PTP4A3, LBP, TBC1D8, SEC24A, PLCD4, TBX15, CTNNA1, RBM20, CCDC63, ZEB2, MEGF10, NXPE3, XIRP1, ART3, EMC10, EEF2K, KDM5D, MAST4, MT-ND1, SVIP, CLCN5, MACROD2, TMEM178B, CAMTA1, BMPR1A, MAP2K6, VGLL2, PDE11A, ATF1, PER1, CA3, PPP1R12B, MYF6, TOP1, GLRX, MYO9A, RNF144B, DYNC1I1, GPD1L, ZDHHC14, ARID4A, FOXP1, CMSS1, NEDD4, TGFBR3, PRR16, DIO2, CCDC60, PLXDC2, DRC8, HS3ST5, HCN1, GALNT15, ASAH1, SLC7A2, HDAC5, DGKB, ART1, ABLIM1, ATP2B1, DEPTOR, TXLNB, SORBS1, RNF146, MYH7, AZIN1, ZNF493, SMPDL3A, ATXN7L1, HSPA9, ZBTB20, ACTN4, AIG1, CCN1, RAPH1, GLUL, TNFRSF19, VEGFA, TTLL7, SPDYE2, MAP3K14, ARHGEF12, VDAC1, ACVR1, MYPN, OSBPL1A, HSF2, ANO5, DMPK, EYA1, YWHAZ, KCNB1, SLC22A3, L3MBTL4, P4HA1, ANO6, CHST9, PLAAT1, PANK1, MCF2L2, SLC35F5, STK33, FEZ2, PTPRG, CSRP3, BCL6, SYNE2, SLN, LRRC37A3, CLTC, MED13, CCDC141, CSPP1, ZNF91, ATP2C1, TAPT1, EIF4G3, RCL1, TMEM245, PLIN5, PLCB1, JUP, ZNF638, SH3RF2, MSS51, TBC1D4, RHOBTB3, FOXO1, GRIP2, NDFIP2, MAP4, PYGM, ARHGEF6, HSPB1, PRICKLE1, FHIT, GABRB2, CEP128, SLC25A4, VPS13C, FAM151A, SORT1, ACADM, TNNT2, MT-CO1, LGR5, MTSS1, PPP1R9A, ATP1B4, RAMP1, SLC40A1, PITPNM2, WWC2, AHI1, ENTREP1, HECTD1, SLC43A2, SLMAP, APBB2, AKIRIN2, BTBD7, TTC14, PRKAG2, LPIN1, CNBP, MBNL2, SNAI3, FBXO32, INTS6, COX7A1, CCDC144A, TBC1D23, EPS15, RICTOR, LDB3, ARHGAP44, LRP4, DPF3, RBFOX2, TFRC, SLC7A8, MYLK4, PPM1B, PTPRK, NR2C1, TRPM3, ALPK3, HMGCS2, BCO2, VEZT, NEK10, ANTXR2, SPIDR, HFM1, PRKRA, NPHP1, MT-CO3, KLHL24, PRKAG3, FOS, KIAA1671, PRELID2, SLC25A12, SPTBN1, USP54, TXNIP, PACS1, UBE2D1, MT1X, RTN4RL1, CCDC91, ZNF680, ACO2, RNF213, THRB, MYLK3, BMERB1, PAIP2B, SOBP, AKT3, CAND2, GPD1, RNF157, ARHGAP29, CCAR1, MT-CYB, MB, BLCAP, NCOA3, COX6A2, CORO6, HDAC9, FNIP2, ATP2B4, ANKRD6, TCF7L1, HSDL2, PPP2R1B, ABCB4, ICE2, CADM2, ZNF385D, CDK8, HYAL4, FBXW7, LAPTM4B, KLF9, MYH10, NPNT, RLF, PPP2CB, NCAM1, ACTG1, MITF, SPSB1, ANKS1B, MANBA, WDPCP, ZNF608, MAP4K3, PGP, LAMC1, PRKCE, BICC1, TJP2, FUBP1, HYCC2, USO1, FILIP1L, GTF2IRD1, ARHGAP26, YAP1, UBAP2, IGF1R, RELL1, GRB10, TPM1, ITPR2, MAU2, FOCAD, CSDE1, DCAF6, CEP112, MCEE, TXNDC11, IL1RAP, TRA2A, ETFDH, RORA, CDKAL1, TRPM7, ZER1, BBOX1, TYW1, G0S2, FOXO3, SMAD3, PRH1, ZBTB46, LRRC8D, GSE1, MBNL1, LRP1B, ELF1, NDUFAF6, MAP3K20, STON2, FILIP1, ACSL1, DIAPH2, DNAJB4, OSBPL11, MT-ATP6, RGS3, KLHL31, PKIA, FGGY, UTY, LMOD1, POLR2A, CDH13, TMED4, SSH2, ATAD2, TPM3, SF3A3, H3-3B, TSC22D2, SLC25A33, COL4A3, KBTBD12, PPARA, FBXO3, ANK3, PRKCA, QKI, PMP22, PPP1R2, MAPT, PRKCQ, PCDH9, OPHN1, RALYL, NRG4, FSD2, ACYP2, CPEB3, ARFGEF2, ARSB, NEO1, NPAS3, RTN4, NYAP2, RPL37A, GNAS, SEMA3C, JARID2, PDK4, ACTA1, MGST3, TNKS2, RNF34, MT-ND4, CLASP2, CD36, PLCL2, ANKRD28, RPLP1, CACNA2D3, PHKG1, FAM13C, BTBD9, ACSS2, FNIP1, KPNA1, RASA4B, PADI2, TPT1, MAST2, CCDC39, DENND2C, TNNI2, RERG, CCDC192, SMG1, TBC1D1, OPTN, DGKD, MALRD1, LRRFIP1, GHR, TMTC1, SLC25A21, HADH, ACSS1, SCN1A, P2RY14, COL21A1, RNF122, DCAF8, DUSP1, PRKG1, UBQLN1, MYH6, SAR1B, PLN, NEB, GADL1, AURKA, CDC14B, TMEM131, LMCD1, MCU, UNC13B, LCOR, RALGAPA1, RNF19A, LMOD2, ARHGAP6, SH3BP5, ATOSA, STEAP1B, SLC38A2, WWP1, HIBADH, PATJ, MT-ND3, HOMER2, ASB2, GALNT2, EYA4, PPP2CA, SLC1A3, MROH7, BCL2, ROCK2, CAP2, ATP11B, RFX7, CCNI, N4BP2L2, MYOM2, TFB2M, ADIPOR2, OTUD1, OXNAD1, ATP13A4, ICA1L, KLF12, AGBL1, LMNA, CLSTN2, SNTA1, KALRN, EGR1, HIBCH, ACOT11, SLC7A6, TTC7B, MYL6B, BEST3, RAB10, TESK2, YBX3, COBL, GAREM1, AAK1, LPL, ATCAY, SLCO5A1, ADSS1, UBE2R2, ANKRD9, PDLIM3, LTBP1, FGF13, GALNT17, BAG3, ETF1, CEBPD, MYOM3, NXN, BACH2, RPL41, CASQ1, HES1, CIMIP2B, NDUFS1, TPD52L1, PRKCH, AFDN, KDM6A, CPEB4, ACADVL, IKBKB, MTDH, IL1RAPL1, LGI1, LRRC7, HYCC1, HLCS, FABP3, TSC22D1, SPOCK1, KCNN3, VAPA, NFIA, NR4A3, YPEL2, TMEM38B, SEC16B, HDAC4, ECI2, TOB2, SLC22A5, TTLL11, PPP1R27, CERS6, DNAAF9, MSRA, CYTH3, TNS1, BZW2, EOGT, PPM1L, NPSR1, POLA1, CKMT2, FBXO34, SMOC1, MT-CO2, KCND3, HOMER1, OSBPL6, MAOB, CKM, ATP8A1, SCN9A, KIF21A, ITGAV, HK1, TMEM132B, CCR3, DIAPH1, PDLIM5, PDE7A, OBSCN, EPB41L5, ACSF2, RTN3, ARID5B, PPARGC1A, IRS2, OARD1, ATP8B1, ATP1B1, ANGPT1, SYNPO2L, RBM24, HADHA, DAG1, PPM1H, RASGRP3, CMYA5, FMNL2, EIF2AK3, AGL, TTC39B, F5, NCALD, SLC20A2, MAML3, TLE1, PKD2, ETS2, ARPP21, RIF1, SDC4, TCF4, USP25, SLC35F1, GAB1, TSPAN7, SPG21, ZCCHC2, PPM1A, RECK, IQGAP1, AGO4, NIN, KCTD8, TMEM108, SIK2, MAGI1, ARX, TGFB2, GREB1, HS6ST3, OSBPL5, CPVL, SLC7A6OS, CDIN1, INPP4B, CASTOR2, MKNK2, NUDT4, USP28, RNF150, JPH1, RB1CC1, EXOC4, TRIM55, TPRG1, KCNQ5, ZNF704, TNNC1, RBBP7, MYH11, NFAT5, B4GALNT3, MYOZ3, CHRNG, COX15, WBP1L, MYL11, MMP2, ENPEP, ACTN3, TEAD4, MPPED2, PSTPIP2, ROCK1, FTCDNL1, AFF1, VIPR2, SMYD1, PFN2, ACTN2, PPP2R2D, KCNK2, CPQ, SLC2A4, MYL12A, QTMAN, LDAF1, COL4A4, DTNA, CACNA2D1, ST3GAL6, PFKFB1, DENND5B, PDE3A, GARNL3, AHNAK, SIRT5, ATP2B2, RABEP1, WNT9A, LAMA2, ASB15, TNIK, RCAN2, GGT7, POLB, GREB1L, ZMYND8, ADAMTS9, NAA50, ERBIN, GCNT2, UNC13C, ZNF462, PPP4R2, MDM2, C12orf75, PTPN14, CTDSPL, PID1, RPS6KA3, SH3D19, FNDC3B, ABCA9, SMPX, HK2, SNTB1, NBEA, PXDNL, VPS54, PARM1, FAM13A, BNC2, NSF, UGGT2, UBE2QL1, IFNAR2, MEI4, CAPN7, ZNF423, PDGFC, SLC38A4, GAB2, TOGARAM2, SLC12A2, SACS, ARHGAP24, SLC8A3, IFRD1, AHCYL1, NMUR2, HIPK3, DIP2A, FCHSD2, ABTB2, CHRNB1, PARVB, NEXN, TMEM131L, CAMK2D, TMEM70, FHOD3, HSPBAP1, GOLGA8B, MBP, AP4S1, JDP2, AMPD1, ATP2A2, KCP, RASSF8, TP63, HADHB, DTWD2, UNC5D, FGD4, ECPAS, CACNB2, GRB14, FLNC, CYTH1, MAPRE2, SRSF10, STT3B, ZNF213, MEF2C, PSME4, GOLPH3, NCK1, CHP1, NUBPL, PPP3CB, ZNF544, XIRP2, CALM1, TSNAX, DUSP16, PPP2R5A, MED12L, FHL1, MYL2, PTPRD, ARL17B, PDE7B, ANKRD2, DOCK3, SPATS2L, PHKA1, OXCT1, AMOTL1, ZFX, TMEM38A, PRUNE2, KLHL41, BTG2, IRF2, PFKFB2, PPP2R3A, RRAS2, PSMD1, IGFBP5, KTN1, MLXIPL, ENPP5, UACA, ABCC1, MT-ND5, GULP1, CLIP4, CPED1, ITIH4, JAK1, ROBO1, IL3RA, CROT, SYTL3, FOXN3, SEMA6D, KMT2E, SEPTIN9, SLC25A18, MSRB3, ESRRG, LRRC39, TNNC2, PPM1K, WSB1, CMC2, LARGE1, IL12RB2, SLC24A3, ABLIM2, CRTC3, DDAH1, SLTM, NAALADL2, PRSS23, RASAL2, UBR4, PARD3, DST, MDFIC, SYNE1, PHC2, NNT, AOPEP, ABCC9, NUDT3, IKZF2, DNAH3, CASQ2, GRIA4, IP6K3, JAK2, VSIG10, EXOC6, SLC36A2, MAP1LC3B, DOCK9, ENDOD1, MN1, ESYT2, CDK14, SOS2, PKDCC, PHTF2, RAB21, GRAMD2B, FANCC, TMLHE, FN3K, GPI, MGLL, TRDN, DNAJA4, CELF2, TRIO, NCOA1, SASH1, CAMSAP2, HNRNPM, ACSL3, MYOZ2, NT5C2, SLC11A2, LIFR, ARHGAP42, ANXA2, PTP4A1, PPDPFL, PLPP1, HOGA1, NDUFA10, TCP11L2, SAMD4A, AQP7, RNF115, LIN52, PAK1, SFMBT2, B3GALNT2, NIBAN1, CNKSR2, DLGAP4, MYLK2, NRP1, SPPL2A, CYSTM1, APOBEC2, ASB18, ST3GAL1, ZNF106, TNNI1, SORCS1, DOK5, ACACB, NKAIN2, MYH7B, RTTN, ITGB6, AASS, HERC1, ZBTB16, PLCL1, SPRED2, CUEDC1, PROX1, MYBPC1, SESN1, TMEM233, GNPTAB, PHYHIPL, ABCC4, HPN, GIPC2, HECTD2, PDLIM1, NIPSNAP2, CADM1, LPCAT2, FAM110B, UBC, MYH2, GAPDH, MT-ND2, FYB2, GAS2, STX12, CRY1, SLIT3, CACNG6, HIF1A, CERS4, OSBPL3, PIK3R1, SETBP1, ARHGAP18, RBMS3, ADAM22, CRK, UBE3C, USP53, PRDX6, NEDD4L, PGM1, CSNK1A1, BDNF, SLC38A1, CAB39, CFAP61, CRYAB, FBXO40, SPAG16, FRK, WIPF3, CALM2, LRRC38, TMEM65, IRS1, ENO3, WWOX, CPT1B, EGF, EPS15L1, TMEM164, PPTC7, IGF2R, NOS1, KANSL1, SNX6, ANKRD44, TERF2IP, PTGES3, ERBB4, ABHD3, G3BP2, XPO4, EXOG, RYR1, AUH, ATP2A1, HIVEP3, LIX1L, CDH20, NRAP, RPL13, CDR2, TMT1A, HSPB8, SLC49A4, PPP1R1C, GPATCH8, DOCK10, ALPK2, TLN2, SLC16A7, SQSTM1, RALY, RFX3, CATSPERE, GRIP1, NRG2, ASB5, GLIS3, CAPN3, ACSS3, TNNT3, ELL2, MLYCD, NRIP1, VPS8, KIAA1217, TRPV3, FHL2, NDUFC1, USP24, FKBP5, PALLD, PEBP4, ABRA, CTBP2, PPP6C, KY, MYO6, FRY, FYCO1, OSBPL10, SMAD9, SLC25A36, EPB41L4B, TLE4, ASB14, SOX6, RBFOX1, ITFG1, SPIRE1, MYOT, RYR3, MLIP, PDCD4, SLC4A7, KCNN2, PRKD3, AP1S2, PTPRQ, ZNF407, ENOSF1, PALMD, CCDC171, PFKFB3, PGCKA1, TTN, NHLRC2, SGCG, SLC25A34, MAN2A1, AMY2B, PPP3CA, PLEKHF1, BCKDHB, TFDP2, SANBR, UST, MICU1, MORF4L2, HOOK2, AUTS2, ATL2, ANKRD1, INSL6, GPD2, PPP1R14C, TBC1D22B, PKD1L1, ATG10, PTPRM, NR4A1, CREB5, GNAQ, PTEN, MUSK, FLRT2, COLQ, PER3, DENND2B, TPP2, DHRSX, MIA2, ARHGAP28, PCM1, MCC, PCNT, NCOR2, RRAD, TNPO1

Column: res-133-791-s002.xlsx-Type_I_Myonuclei_Markers-PAD
Genes (1371): MT-ND3, FBXW7, PPM1A, TNIK, ZFAND5, ADAMTS19, CDIN1, ZNF385B, AFF4, HYCC1, SPRED2, CHST9, SLC19A2, FIRRM, RPL31, ORC2, HDAC9, CLIP1, STRN3, EGF, ADPRHL1, AIG1, SVIP, LIFR, IRF2, EPS15L1, GARRE1, GAS2, CHST3, HEMK1, IMPA2, NHLRC2, SLC38A1, RASSF8, FOCAD, TNFRSF12A, SCAP, PRICKLE1, SH3D19, TRIO, SLC8A3, SYNE1, SLC22A23, IGF1R, SEPTIN1, MLF1, SLC22A31, RTN3, GNAS, TYW2, OSBPL8, MYH2, HDAC4, NUBPL, ADCY9, FBXW4, SUMF1, MBNL1, HCN1, SPTBN1, ITFG1, UACA, SLC25A4, PTTG1IP, SUPV3L1, EGFLAM, ARPP21, UBE2K, TMEM70, SFTPD, IDI2, EEFSEC, CEP128, SLC25A18, CAMKMT, TNFRSF10B, GSE1, MDH1, ACTG1, GBE1, IKBKB, ARHGAP42, ETS2, COQ9, TRIM7, CHD1, UCP3, KCND3, MAP3K5, ENOSF1, MAN2A1, MT2A, SMAD5, JUNB, RTN4RL1, ADAM22, CADM1, PPP1R10, MDFIC, CALM2, BACH2, KCNQ5, RXRG, INTS6, TRIM63, CELF2, MAP3K7CL, CNKSR2, MEF2C, PHC2, PFKFB3, CEP112, YWHAZ, SH3BGR, PYGM, CHKA, ANO6, S100A1, RPL13, RHOQ, NEDD4L, SERBP1, FCHSD2, YBX3, ESRRB, CATSPERE, AQP7, CHCHD3, HES1, SLC16A7, SUCLA2, SGCG, B3GALNT2, ABLIM2, EEPD1, RBM24, STX12, COL4A3, THRB, MT-ND4, PPM1L, TBC1D22B, TTC38, ANP32A, NPAS3, RAD23B, LTAP1, CERS4, ABLIM1, TNNC1, ZNF608, ATP2A1, PPP1R3C, STK40, HSPA1A, JDP2, DHRSX, RBMS3, TPM1, NINJ2, MET, XIRP1, EIF5, ATP5PO, MAP3K14, ZNF544, LAMA2, EHBP1L1, SIRT5, DIAPH2, PID1, MRPL23, ANKRD44, LIX1L, IFNAR2, CCDC63, ACSS2, PAK1, SESN1, ST3GAL1, IGF2R, CROT, PLCL2, RHEB, RNF34, CHRNB1, HK1, ATOSA, SMPDL3A, RPTOR, USP31, SERPINB6, LRRC39, RUSC2, SHLD1, TTC39B, WWOX, PDE3A, EVI2B, PFN2, PCGF5, PPP1R12B, FGF13, UGGT2, CPED1, MITF, MBNL2, IER5, CLASP2, OPTN, GAB1, ESR1, DENND2C, TPK1, G3BP2, GDNF, HSPBAP1, LRRC8D, MAT2A, MLLT6, PLCL1, MYO18B, SYNPO2, HLCS, COXFA4, SPG21, ARHGAP28, PLEKHB2, MAGI2, STEAP1B, EXOC6, GET1, TBCK, GCNT1, PLXNA4, TFPI, C1orf198, LRRC23, CDKAL1, GYPC, MT-CO1, SYT2, ELL2, ICA1L, NR4A3, ARHGEF6, USP9Y, BICD1, C19orf12, FKBP5, RPL37A, CCDC192, F5, DTNA, MDM2, EIF3K, HERC1, TNFRSF19, TNNC2, GYS1, DDX50, GPCPD1, SH3RF3, ANKRD28, SLC7A8, PHF20, LRMDA, SAMD4A, FRMPD4, UBAC1, MRPL15, MYH6, ANKRD12, SCN9A, DENND2B, GMPR, FIGN, EIF1, ZDHHC13, MYOZ3, HMOX1, MYH10, CA3, ATF3, NCEH1, TLE4, COL4A4, UQCRH, ACTA1, COX5A, ZNF385D, CAMK2G, ACADVL, PMP22, SLC25A33, ITIH6, ARF4, ACADM, ANXA2, NDUFS1, TRIM54, C12orf75, HS3ST5, LRTM1, YAP1, DOCK10, ZNF462, RAB11A, QKI, STAT3, CCDC141, PCDH9, SCGB2B2, ANKRD22, APBB2, HIPK4, HOMER2, SLC26A2, HPGDS, TRPM3, SMAD9, FHL1, KCTD8, CNBP, NR3C1, DNAJA1, CDH13, PCMTD1, NBEA, SLC38A2, PRKCQ, PDE4D, ARIH1, BCL6, PCNT, NRDC, ST3GAL6, TMEM117, MACO1, CCDC39, IER3, RRAS2, C2orf69, GRAMD2B, NF1, NRP1, ICE2, HYCC2, TAS1R1, TOM1, RHBDL2, FAM53C, TMEM67, ARHGAP26, VTI1A, FBXO10, HOMER1, EYA1, UNC13C, ANK2, PFKFB1, FYCO1, MAP2K3, TMEM132B, SACS, EGFR, EIF4E2, DNM1L, ZMYND8, LARGE1, TCF7L1, PLPP1, FHOD3, ACSF2, ZCCHC2, PHKA1, SEPTIN9, NEB, CPQ, PLEKHA2, PHKG1, ABCA10, SMYD2, ANTXR2, EXT1, HOOK2, BTD, IL31RA, MARF1, ZNF189, FBXO34, FNIP2, CACNA2D3, DDX17, OXCT1, SPSB1, TMEM38B, RNF115, MSS51, ACTN4, LPCAT2, SCN1A, GULP1, NCOR2, NPSR1, NXN, FABP3, IL6ST, KLF10, ABCA6, TSPAN7, MED9, CAPN7, FGD4, SLN, SLC4A4, MAOB, ESYT2, RYR3, CPEB4, GALNT2, ATP9B, IFRD1, CCN1, EYA4, KLF12, TNNT3, PTEN, OSBPL5, ZBTB38, H3-3B, CHMP1B, AGBL1, NKAIN3, TPRG1, PKD1L1, SMAD4, PER2, SMOC1, MKNK2, HECTD2, LRIT1, DAB1, ACTN3, KLRD1, SLC35F1, MTAP, IDI1, ATAD2, SLC9A1, CACNA2D1, NBN, MYLK3, MYO6, HK2, ITIH4, ETF1, SEC16B, ALPK2, GPD2, DISC1, NREP, RNASEK, MCL1, TMEM135, GOT1, RASGRP3, MYO10, SMAD3, ROBO1, AVIL, CPT1B, WDFY2, SH3BP5, KCNB1, ZHX2, ESRRG, RORC, MYL11, ZEB2, UQCC1, NCOA2, MUSK, ZBTB20, WDPCP, PPM1H, SLC11A2, DUSP11, MLYCD, HNRNPA2B1, RHOBTB3, GREB1, NFIA, PDGFC, SPOCK1, MRLN, HS6ST3, PFKM, TTC14, CAMK2D, PTPN14, MYLK4, CERS6, LSS, MAST2, BBOX1, JUND, COL28A1, SLC66A2, HSPB8, RABGAP1, MTSS1, AFG1L, GNPTAB, MT-ND1, NCALD, TTLL11, MYL2, OPHN1, SYPL2, LGI1, TNS1, ACTN2, BLTP1, LMOD1, OXNAD1, DEPTOR, ABCC4, RAD50, MYL6B, CDKN1A, NR3C2, PGM1, G0S2, ANKRD26, CLCN5, KIF26B, PPDPFL, TMEM178B, DIO2, DNAJB5, SSBP3, SORCS1, SLC1A3, HOPX, MYLK2, GNAI3, MTUS1, IP6K3, SIX1, UGP2, LGR5, ATG101, FAM168B, SLC25A25, PFKFB2, IBTK, FAM151A, RBMS1, MLXIPL, CKM, PPARD, GAB2, CEBPD, CSRP3, XYLT2, ECPAS, ANKRD1, PREX1, SLC43A2, IRS2, RYBP, MAPK1, SESN3, WWC2, DGCR2, ATP8B1, ABCB4, PHACTR2, MAGI1, TLN2, SLC16A10, FBXL17, HDGFL3, ABI1, HAPLN3, ANKRD11, TBC1D4, ZC3H7A, ASB5, FRK, CYFIP2, MORF4L2, ALPK3, STK33, PRUNE2, SORBS1, SMTNL2, HIVEP3, MANBA, NFAT5, NIBAN1, SRP14, ECI1, CRYAB, ZFC3H1, SF3A3, IL6R, MPRIP, PPP2R1B, TMCC3, ABHD2, SLC20A1, OBSCN, MRNIP, SRBD1, ATAD1, FTL, GPAM, RETREG1, TARBP1, TTN, SRL, EIF2AK3, TGFBR3, LMBR1, IFT25, RERG, AKIRIN2, RPL21, PRKCE, POPDC2, SPIDR, RNF157, GAPDH, LMNA, RBBP7, CHP1, CASQ2, PXDNL, ACTB, TRAFD1, NCOA3, ATL2, RHD, NIPSNAP2, RIC1, SH3RF2, SLC25A13, SEMA6D, DNAAF9, POLA1, NRG2, ZNF521, BEST3, NXPE3, PGP, MEGF10, CSNK1A1, OTOGL, PADI2, DDR2, XIRP2, SYNJ2, KDM4B, COG6, DST, SLIT3, ARID5B, ZNF341, WDR37, SEMA3G, PRSS23, ANKRD9, CYREN, VIPR2, PARVB, FRAS1, PKDCC, FANCC, PSMD8, ICMT, OSBPL3, ACSS3, AGTPBP1, EMC10, MIDN, TMEM233, MAP1LC3B, DGKD, UBTD1, CLSTN2, FAXDC2, MAST4, MYF6, PDE11A, OSBPL11, FSD2, SLC7A2, UNC5D, SLC24A3, FOS, AKT3, TMEM164, TANGO2, PTP4A1, MT-ND2, ABCG1, MYOM3, SLC15A4, DYNC1I1, CHCHD10, CRADD, HLTF, MACROD2, ITGB1, DNAJB4, MYL1, MYL12A, NR4A1, MTNAP1, UBE2D1, LTBP1, SPPL2A, MMP21, PER1, LMCD1, AMD1, CAP2, CCDC171, COPS5, INSR, FBXO32, CHRND, PRKAA2, JARID2, ARHGEF3, LDLRAD4, MED12L, GPD1, RPLP1, RUNX1, ATG10, AZIN1, LPIN1, ATCAY, GAREM1, RBFOX2, MYL3, GPATCH8, TBC1D1, HSP90AA1, FCHO2, TPM3, CCR3, RNF122, TNNT1, BMERB1, ECHDC3, CALD1, THRA, ABCA5, PDE4B, NALCN, SLC4A7, YWHAG, ARHGEF10L, CCDC91, RNF213, ZNF84, DNAJB1, AMOTL1, BCKDHB, HADHB, PRKG1, TXNDC11, B4GALNT3, SLC38A3, SPMIP1, SCN1B, SLC22A4, GALNT17, PRKCA, HNRNPM, MN1, GRB10, VDAC1, UNC13B, PLIN4, CRY1, GHR, ACSL1, PLCB1, TNRC6A, TGFB2, CACNB2, PPARGC1A, RBM23, RPL41, ENO3, TCF4, AMPD1, NUDT3, BKGD, SLC2A4, PRDX6, TSC22D1, PPTC7, LRRC7, PTPRD, TBX15, NOS1, SFXN4, ART1, IKZF2, SLC7A6, TSPAN8, PDK4, ITGB6, ZBED1, DECR1, KMT2C, GPA33, WNT9A, PRKCH, SCARB2, UTRN, MYOM2, MT-CO3, DNAJA4, CYSTM1, HTT, FAM53B, KCP, SLC20A2, OSBPL1A, CHAD, MB, SETBP1, ANKRD23, SLC25A20, ACOT11, UBC, ANOS1, SAT1, BNIP3, TFRC, RPL26, IGFBP5, ARHGEF12, NKAIN2, CREB5, MCC, HPN, ECI2, PLEKHF1, NRAP, DAPK2, SRSF6, NDUFB8, LRRC38, TAOK3, PERM1, SMG1, HFM1, AASS, MSR1, GTPBP10, TESK2, JUN, NT5DC1, ATP1B4, REEP1, TLE1, ZDHHC14, TFB2M, TXNIP, MT1X, NCAM1, GTF2IRD2, PDE7B, TRA2B, ATF1, KLHL41, DLG5, SLCO5A1, HERC4, PPP1R1C, HDAC5, DNAH3, KALRN, AOPEP, PIK3R3, ASB18, MYH7, ADSS1, LPL, ABCC1, FGFR1, ITPR2, RSBN1L, COQ10A, ZNF106, GNAQ, ATXN7L1, GLRX, SOBP, FNIP1, PPM1D, BTG2, MUSTN1, PDLIM3, PLXNA2, VEGFB, USP2, ADARB1, AHI1, DLGAP4, AUH, SLC12A2, CAT, PPM1K, PDHA1, SIRT4, ZFP36, CLIP4, GABARAPL1, USP54, ENDOD1, METTL25, TNNI2, ZNF213, AGL, ACVR1, DYSF, ACSS1, SCN4A, UBE2B, ENAH, FOSL2, TSC22D3, ASB10, ABRA, MROH7, ANKRD17, NYAP2, SOX6, TP63, SMARCA5, ANK3, TNRC6B, SPRTN, SSPN, SLC25A36, ENPP5, RIC8B, EEF1AKMT2, IQGAP1, STOX2, ANKRD2, DUSP1, NAALADL2, FBXO40, PITPNM2, XKR6, NDUFV1, DLG2, CFLAR, RHOBTB1, EEF1AKMT1, CASTOR2, MSRB3, PTP4A3, COX6A2, SLC44A5, SUCLG1, PALM2AKAP2, NT5C2, SIK2, COL21A1, MRPL27, USO1, ATP6V1E1, RORA, TMC1, WIPF3, CENPP, STRIT1, SLC36A2, CALM1, LRRC2, ALKBH8, PKD2L2, P2RY14, DOCK3, MAPK1IP1L, SPAG16, PGCKA1, TEAD4, NEK11, SMPX, MFGE8, PUDP, SFMBT2, CPVL, NDUFA10, TAF5L, HECTD1, PPARA, IL17D, MYBPC1, CRTC3, ZNF407, DDAH1, PITRM1, NEK10, ZSCAN31, CDC14B, PYGO1, LRP4, CRK, GOLPH3, ACYP2, ZNF680, LRRC72, GPD1L, NUDT21, AGPAT3, SSU72, NUAK1, COX7A1, KDM6A, MTHFD2L, SYTL3, GTF2IRD1, SOS2, CCDC3, WIPI1, ASB2, ATP6V1F, JMJD6, GIPC2, TBC1D8, DICER1, LRRC71, MICU1, PLXDC2, TOR1AIP1, OSBPL6, ETFDH, TOGARAM2, SLC25A12, ARHGAP24, BLCAP, CPEB3, ANAPC1, ANO5, CRPPA, SSH2, GOLGA4, NNT, NDUFC1, DHRS7, SLC7A6OS, KLF9, VPS13A, HACD1, BTBD9, TPD52L1, KIAA1217, PLEKHN1, NPHP1, NFIL3, CMYA5, OSBPL9, CDK14, PLPP3, FN3K, CDC14C, PACS1, ART3, EGLN1, TENM3, CDH20, TPT1, POR, USP13, PALLD, ZFX, MPPED2, ATP2A2, RABEP2, SELENOO, ATP8A1, KCNN3, TNS3, TSPAN3, ACACB, CRIM1, PRR16, VCL, GLCCI1, AUTS2, SGCD, PPP1R14C, HSPB1, C4orf54, RIC3, QTMAN, PTPRK, GNA13, ATP2C1, TTLL5, LIN52, LMOD2, DDX5, PDLIM1, CKMT2, PPP1R27, GREB1L, MAP3K20, LARP4, SPAG9, PRPF8, OTUD1, ALG5, CMSS1, HIBADH, SLC25A41, KLF13, MAPRE2, MAP2K6, BICC1, ENOX1, PTPRG, RASSF3, TMEM182, SQSTM1, CAMTA1, CTDSPL, SLC22A3, PLAC8L1, FOXN3, ERBB4, FLNC, AHCYL2, CSF3, MT-ND5, SLC16A3, ODAD4, PRKD3, ZBTB16, NMUR2, MCRIP1, ATP1A4, HOGA1, ANKRD24, JPH1, ARRB1, MYH7B, AR, UFL1, PPP2R2D, SLC6A6, TTLL7, SDC4, MLIP, FAM13C, HSDL2, B3GNT5, RBM20, VSIG10, MCF2L2, RRAD, CTBP2, SMIM8, ARHGAP10, BCO2, PPP1R2, FILIP1, PER3, SEMA3C, DNAJC11, ELL, MAML3, PDLIM5, WBP4, ADAMTS9, ANKS1B, RAMP1, BCL2, RALY, SRSF10, AK3, SBDS, HSPB7, CHRNG, DOCK4, COX10, GLUL, C2CD5, TMEM131L, TECR, AHCYL1, TNNI1, ARHGAP6, FYB2, FRY, THSD4, FOXO1, SLC25A21, XPO4, VWA8, UBE2QL1, MAPT, PRELID2, EPB41L4B, TMLHE, WBP1L, P2RX5, STARD13, IHO1, PPP1R9A, MALRD1, NEDD4, CUEDC1, NR6A1, HIBCH, RBFOX1, AKAP13, CD36, NRIP1, USP53, TFPI2, QSOX1, MTX2, IL12RB2, EEF2K, PCSK5, CLIC5, ZSWIM6, ATP13A4, PIK3R1, DLST, ABCC5, MPC1, DTWD2, KIAA0232, ANKRD6, TRA2A, CNST, BCAR1, SLC49A4, MRAS, TENT5A, ST6GAL1, HADHA, PKIA, SPEG, MFN2, ANGPT1, ATP1B1, SCFD2, BNC2, RLF, VEGFA, NUDT4, SDC2, ESRRA, PRKAG2, PLIN5, RCAN2, CDC42EP3, PDZRN3, SLC38A4, STON2, L3MBTL4, RUFY3, SKIL, TMEM108, ACO2, PGM5, ACBD5, FILIP1L, PALMD, CADM2, GABRB2, RICTOR, MYOZ2, GCNT2, ME2, CYTH1, SNTA1, INPP4B, RIF1, P4HA1, INSL6, KIAA1671, DOK5, USP25, FOXO3, IL1RAP, ADK, FMNL2, TMTC1, GPATCH2L, SH3GLB1, FOXP1, EGR1, RPS27A, IGF1, MYOT, MRPS35, LRP1B, KCNN2, JAK2, RNLS, RPS6KA2, SAMD4B, GADD45G, IL1RAPL1, SASH1, PTPRQ, HYAL4, GLIS3, PANK1, AKAP6, STARD7, TFDP2, ZNF423, GFM1, IER2, TECRL, RAD51B, ANKFY1, VPS13C, MT-CYB, TCAP, TMEM245, MT-CO2, MYOM1, ACACA, OSBPL10, PEBP4, LYPLAL1, MT-ATP6, MUC20, TXLNB, MMP2, ZNF536, KLF15, SLC22A5, SGMS1, MAGED1, PARD3B, FEZ2, POLR2A, COBL, BCL2L13, GTF3A, FKBP4, COLQ, BAG3, MTCH1, KCNK2, IGFN1, RFX3, KIF1B, ANKRD39, NRG4, ARHGAP44
